Paper: PMC12580880 (part 15 of 20)
Source: Rummagene, which extracts columns of genes from supplementary tables. Genes are given as human symbols even where the study used another organism, and not in the table's order.

Column: CAS-116-3066-s010.xlsx-Blood_down-Blood_M_976
Genes (182): AADAC ABCA8 ABI3BP ACADL ADAMTS15 ADAMTS7 ADAMTS9 ADAMTSL1 ADGRD1 ADGRL4 ADH1B AHNAK2 AKAP12 AMOTL2 ANGPTL1 AOX1 ARHGAP28 ARSJ ASS1 AXL BCHE BHMT2 BICC1 BMPR1B BOC C11orf96 C1R C1S C3 C7 CCL2 CCN1 CD276 CDH11 CDO1 CDON CFAP69 CFAP91 CFB CFI CFL2 CGNL1 CHRDL1 CLDN1 CLMP CP CSDC2 CXCL2 CYP3A5 CYP4X1 DDR2 DENND2A DIXDC1 DMD DPYSL3 DSG2 ECM2 EFHD1 EGFR EMP1 ENPP1 EPHA2 ERRFI1 FERMT1 FERMT2 FLRT2 FMOD FRAS1 GEM GGT5 GHR GIPC2 GJA1 GNG12 GPC3 GPC4 GPC6 GPR176 GULP1 GXYLT2 HMCN1 HRH1 HSPA12A IGF1 IGFBP6 IL33 IL6 KCNJ8 KCTD14 KDELR3 KIRREL1 KLK11 KLK7 KRT18 KRT19 KRT8 LAMA1 LAMA3 LAMA4 LAMB1 LAMC2 LRIG3 MCAM MEIS2 MET MFAP2 MLXIPL MRGPRF MST1R MUC16 MUC3A MYO5B NDN NNMT NPAS2 NR2F1 NTN1 OSMR P4HA2 PCDHB14 PCDHGC3 PDGFRL PDZD2 PLA2G2A PLAT PLSCR4 PMP22 PPIC PRDM6 PRKD1 PROX1 PTGER3 PTPN21 RARRES1 RARRES2 RASD1 RASSF8 RERG RND1 RND3 SELE SELENOP SEMA5A SERPINB7 SH3D19 SLC25A27 SLC2A10 SLC41A2 SLC7A2 SLIT3 SMARCA1 SMOC2 SPRY4 STEAP1 STEAP2 SVEP1 SYBU SYDE1 TANC1 TBX18 TFAP2A TFPI2 THBS2 THSD4 TLCD5 TM4SF1 TMEM98 TPD52L1 TRABD2B TSKU TSPAN11 TSPAN6 TTC23 TUSC3 UPK1B VASN VGLL3 WWC1 YAP1 ZFHX4 ZFPM2 ZNF704

Column: CAS-116-3066-s010.xlsx-Blood_down-Blood_M_98
Genes (975): A2M AADAC ABCA6 ABCA8 ABCA9 ABCC9 ABI3BP ACADL ACTA2 ACTG2 ADAM33 ADAMTS1 ADAMTS12 ADAMTS15 ADAMTS4 ADAMTS5 ADAMTS7 ADAMTS9 ADAMTSL1 ADAMTSL3 ADCY5 ADCY6 ADGRD1 ADGRF5 ADGRL2 ADGRL4 ADH1B ADIPOQ ADIRF ADRA2C AFAP1L1 AGR2 AGTR1 AHNAK2 AIF1L AKAP12 AKAP6 AKR1B10 AKR1C1 AKR1C2 ALDH1A2 ALDH1A3 ALDH1L1 ALDH7A1 AMOTL1 AMOTL2 AMY2A ANGPTL1 ANGPTL2 ANGPTL4 ANGPTL7 ANKRD29 ANO1 ANTXR1 ANXA8 ANXA8L1 AOX1 APLN APOD APOLD1 AQP5 AQP7 AR ARFGEF3 ARHGAP20 ARHGAP28 ARHGAP44 ARHGDIG ARHGEF10 ARHGEF15 ARHGEF16 ARHGEF25 ARHGEF26 ARMC9 ARNT2 ARSJ ASAP3 ASPHD1 ASPN ASS1 ASTN1 ATP10B ATP1B1 ATP8B1 ATRNL1 AXL BCAR1 BCAR3 BCHE BCL6B BDKRB2 BEND6 BGN BHMT2 BICC1 BMERB1 BMP2 BMP4 BMP7 BMPER BMPR1B BOC BPIFB1 BPIFB2 BTNL9 C11orf52 C11orf96 C16orf89 C1QTNF1 C1QTNF5 C1R C1S C1orf115 C3 C7 CABLES1 CACNA1C CACNA2D1 CACNG4 CADM3 CADPS2 CALB2 CALD1 CARD10 CASKIN2 CAV1 CAV2 CAVIN1 CCBE1 CCDC3 CCDC68 CCDC8 CCDC80 CCL14 CCL19 CCL2 CCL20 CCL21 CCM2L CCN1 CCN2 CCN4 CCN5 CCND1 CD109 CD276 CD300LG CD34 CDC42EP5 CDH11 CDH17 CDH19 CDH3 CDH5 CDO1 CDON CDS1 CEL CELA2A CELA2B CELA3A CELA3B CEMIP CEP170B CFAP157 CFAP263 CFAP43 CFAP69 CFAP91 CFB CFI CFL2 CFTR CGN CGNL1 CH25H CHL1 CHRD CHRDL1 CHST1 CHST3 CIDEA CIDEC CILP CIMAP3 CKB CKMT1A CKMT1B CLCA1 CLDN1 CLDN11 CLDN3 CLDN7 CLEC14A CLEC3B CLEC4M CLIC6 CLMP CLPS CLSTN2 CMKLR2 CNKSR3 CNN1 CNN3 CNOT12 CNTN4 COL12A1 COL14A1 COL15A1 COL16A1 COL1A1 COL1A2 COL3A1 COL4A1 COL4A2 COL4A5 COL4A6 COL5A1 COL5A2 COL6A1 COL6A3 COL8A1 COMP COXFA4L2 COXFA4L3 CP CPA1 CPA2 CPB1 CPE CPXM2 CPZ CRHBP CRISPLD1 CRLF2 CRMP1 CRTAC1 CSDC2 CSF3 CSPG4 CSRNP3 CSRP2 CTHRC1 CTRB1 CTRB2 CTRC CTXN1 CX3CL1 CXADR CXCL12 CXCL14 CXCL17 CXCL2 CXCL3 CYGB CYP26B1 CYP3A5 CYP4B1 CYP4X1 DAB2IP DACT3 DAG1 DAW1 DCLK1 DCN DDR2 DENND2A DENND2B DEPP1 DIPK2B DIXDC1 DKK1 DKK3 DLG2 DLGAP1 DLL4 DMBT1 DMD DNAH3 DNAJC12 DNALI1 DNASE1L3 DOCK1 DOCK6 DPP10 DPT DPYSL3 DRC11 DRC3 DRP2 DSG2 DST DUOX1 DZIP1 EBF2 EBF3 ECM1 ECM2 ECRG4 ECSCR EDIL3 EDN1 EDNRA EFEMP1 EFHD1 EFNB2 EFNB3 EFS EGFR EHD2 ELFN1 ELN EMCN EML1 EMP1 EMP2 ENAH ENPP1 EPAS1 EPB41L1 EPHA2 EPHA3 ERBB3 ERRFI1 ESRP2 ESYT3 EVA1A F10 F3 FABP4 FAM107A FAM110D FAM124A FAM13C FAM167B FAM171B FAP FAT1 FAT3 FAT4 FBLIM1 FBLN1 FBLN2 FBLN5 FBN1 FBXL7 FBXO17 FCN2 FCN3 FERMT1 FERMT2 FGD5 FGF18 FGF2 FGF7 FGFR2 FHL5 FIBIN FILIP1L FKBP10 FLRT2 FLRT3 FMN2 FMO2 FMOD FN1 FNDC1 FNDC4 FOLH1 FOLR1 FOXC2 FOXJ1 FOXP2 FRAS1 FRK FRMD6 FRZB FST FSTL1 FZD4 GABRB2 GABRE GALNT15 GALNT16 GALNT18 GALNT9 GAREM1 GAS1 GATA6 GEM GFPT2 GFRA1 GGT5 GHR GIPC2 GJA1 GJA4 GJA5 GLI3 GLRB GLT8D2 GNA11 GNA14 GNAI1 GNG12 GP2 GPC3 GPC4 GPC6 GPD1 GPIHBP1 GPR161 GPR176 GPR4 GPRC5A GPRC5B GPRC5C GPX3 GPX8 GRB7 GREM1 GRIK2 GRIN2A GSDME GTF2IRD1 GUCY1A2 GULP1 GXYLT2 GYG2 HAND2 HES1 HEYL HHIP HHIPL1 HIF3A HMCN1 HNF1B HOXD8 HOXD9 HRCT1 HRH1 HSPA12A HSPA12B HSPG2 HYDIN ID1 ID4 IGF1 IGFBP4 IGFBP5 IGFBP6 IGSF3 IGSF9 IL13 IL17RD IL1A IL33 IL4 IL6 INMT INS INTU IRF6 ISLR ITGA11 ITGA2 ITGA8 ITGB8 ITGBL1 ITIH5 ITLN1 JAM2 JCAD KANK1 KCNE4 KCNIP3 KCNJ8 KCNK1 KCNK15 KCNK2 KCNK3 KCNT2 KCTD14 KDELR3 KDR KIAA1217 KIRREL1 KITLG KLF15 KLHL29 KLK10 KLK11 KLK7 KRT18 KRT19 KRT20 KRT7 KRT8 LAMA1 LAMA2 LAMA3 LAMA4 LAMB1 LAMC2 LARP6 LCN6 LDB2 LGI4 LHFPL6 LHX6 LIFR LIMCH1 LMOD1 LOX LPAR1 LPIN3 LRCH2 LRIG3 LRP2 LRRC32 LRRC49 LRRC8E LRRN4CL LSAMP LTBP2 LUM MAGI1 MAGI2 MAL2 MALL MAMDC2 MAOB MAP1B MAP6 MAPK15 MAPK8IP1 MARK1 MASP1 MATN2 MCAM MDFI MECOM MEDAG MEIS2 MEIS3 MEOX2 MEP1A MEST MET MFAP2 MFAP4 MFAP5 MGP MID1 MINDY4 MLPH MLXIPL MMP15 MMP2 MMP3 MMRN2 MOCS1 MPDZ MRGPRF MSLN MST1R MSX1 MT1A MT1E MT1M MT1X MT2A MTSS2 MTUS1 MUC12 MUC13 MUC16 MUC2 MUC3A MUC4 MUC5B MUC7 MXRA5 MXRA8 MYH11 MYO5B MYO5C MYOC MYOCD NACAD NAPSA NBL1 NCKAP1 NDN NEGR1 NES NEXN NFATC4 NFIB NGEF NHERF2 NKX2-1 NNMT NOSTRIN NOVA1 NOVA2 NOX4 NPAS2 NPNT NPR1 NPR3 NPY1R NQO1 NR2F1 NR2F2 NTN1 NTRK3 NUPR1 NXN NXPH3 NYNRIN OBSL1 OGN OIT3 OLFML1 OLFML3 OMD OSMR OSR1 OSR2 P3H2 P4HA2 PACRG PALD1 PALLD PALM PALMD PAMR1 PAPPA PARD3B PARVA PCDH17 PCDH18 PCDH7 PCDHB14 PCDHGB7 PCDHGC3 PCGF2 PCOLCE PDE10A PDE1A PDE3A PDGFRA PDGFRL PDLIM4 PDPN PDZD2 PDZRN3 PDZRN4 PEG10 PFKFB1 PFN2 PGAP4 PHGR1 PHLDA3 PHLDB1 PHYHIP PIEZO2 PIGR PIP PIR PKDCC PKNOX2 PLA1A PLA2G1B PLA2G2A PLA2G5 PLA2R1 PLAT PLCB4 PLCXD3 PLEKHA4 PLEKHA6 PLEKHH2 PLEKHS1 PLIN1 PLOD2 PLPP1 PLPP2 PLS3 PLSCR4 PLXNA4 PLXNB1 PMP22 PNLIP PNLIPRP1 PNLIPRP2 PNMA2 PNMA8A PODN PODXL POSTN PPFIBP1 PPIC PRDM16 PRDM6 PRELP PREX2 PRG4 PRICKLE2 PRIMA1 PRKD1 PROCR PRODH PROX1 PRR15 PRR15L PRRX1 PRRX2 PRSS1 PRSS2 PRSS22 PRSS3 PRXL2A PTGER3 PTGIS PTN PTPN14 PTPN21 PTPRB PTPRG PTPRH PTPRS PTPRT PWWP3B PXDC1 PXDN RAI14 RAMP2 RAMP3 RAPGEF5 RARRES1 RARRES2 RASAL2 RASD1 RASEF RASIP1 RASL12 RASSF8 RASSF9 RBFOX2 RBMS3 RBP1 RBPJL RBPMS RCAN2 REEP1 REG1A REG1B REG3A REG3G RERG RGS11 RGS4 RGS5 RHBDF1 RHOD RHOJ RND1 RND2 RND3 RNF150 RNF180 ROBO1 ROBO4 ROR1 ROR2 RSPH1 RSPO3 RTL8B RUNX1T1 S100A13 S100A16 SACK1E SAMD4A SCARA3 SCARA5 SCG5 SCGB1A1 SCGB3A1 SCGB3A2 SCN7A SDR16C5 SEC14L6 SELE SELENOP SEMA3F SEMA5A SEMA6D SERPINB7 SERPINE1 SERPINE2 SERPINF1 SEZ6L2 SFRP1 SFRP4 SFTPA1 SFTPA2 SFTPB SFTPC SGCD SH3BP4 SH3D19 SHANK3 SHC2 SHC3 SHE SHROOM3 SIX2 SLC16A2 SLC16A9 SLC19A3 SLC1A1 SLC22A3 SLC25A27 SLC26A3 SLC26A9 SLC2A10 SLC34A2 SLC38A3 SLC41A2 SLC44A4 SLC4A3 SLC7A2 SLCO2A1 SLIT2 SLIT3 SMAD6 SMARCA1 SMO SMOC1 SMOC2 SNAI2 SNCAIP SNCG SNX7 SOD3 SORBS1 SORBS2 SORCS1 SOX17 SOX18 SOX7 SPARCL1 SPATA18 SPDEF SPINK1 SPMIP6 SPOCK1 SPRY4 SPSB1 SPTLC3 SRCIN1 SRPX SRPX2 SRRM3 SSC5D SSTR1 STAC2 STC1 STC2 STEAP1 STEAP2 STXBP6 SULF1 SUSD5 SVEP1 SYBU SYCN SYDE1 SYT12 SYT4 TAFA5 TANC1 TBX18 TBX2 TBX3 TCEAL2 TCEAL7 TCF21 TCIM TDRD10 TEAD1 TEAD2 TEAD4 TEKT2 TENM3 TFAP2A TFAP2C TFPI2 TGFB2 TGM1 THBS2 THSD4 THY1 TIE1 TIMP3 TINAGL1 TJP1 TLCD5 TM4SF1 TMEM100 TMEM125 TMEM132A TMEM150C TMEM151A TMEM200B TMEM47 TMEM54 TMEM98 TNC TNFRSF11B TNS2 TPD52L1 TRABD2B TRARG1 TRIL TRIM2 TRIP10 TSKU TSPAN1 TSPAN11 TSPAN12 TSPAN6 TSPAN8 TTC23 TTC28 TTLL10 TTLL7 TUB TUSC1 TUSC3 TWIST1 UBD UCHL1 UNC13B UPK1B USHBP1 VASN VAT1L VEGFC VEGFD VGLL3 VIT VSTM2L VSTM4 VWA1 WASF3 WFDC2 WSCD1 WT1 WTIP WWC1 WWTR1 YAP1 ZBTB7C ZFHX4 ZFPM2 ZG16 ZG16B ZNF423 ZNF462 ZNF521 ZNF704 ZNRF3

Column: CAS-116-3066-s010.xlsx-Blood_down-Blood_M_989
Genes (129): ADIRF AFAP1L1 AIF1L AMOTL1 ANGPTL4 ANKRD29 ARHGEF15 ASAP3 BCAR1 BCL6B BDKRB2 BMERB1 BMPER C1QTNF1 C1orf115 CARD10 CASKIN2 CAV1 CAV2 CAVIN1 CCDC8 CCL14 CCM2L CD34 CDC42EP5 CHST1 CKB CNOT12 COXFA4L2 CSF3 CX3CL1 CXCL12 DAB2IP DIPK2B DOCK1 DOCK6 ECM1 ECSCR EDN1 EFNB2 EHD2 ELFN1 EPAS1 FAM107A FAM110D FAM124A FAM167B FBXL7 FCN3 FGD5 FKBP10 GALNT15 GALNT18 GATA6 GPIHBP1 GPR4 GPRC5A HSPA12B HSPG2 ID1 IGFBP4 INMT JAM2 JCAD LARP6 LRRC32 MALL MDFI MID1 MINDY4 MMP15 MMRN2 MSX1 MTSS2 MTUS1 NES NFATC4 NHERF2 NOSTRIN NOVA2 NQO1 NXN OBSL1 PALM PARD3B PARVA PCGF2 PHLDA3 PHLDB1 PLEKHA4 PLXNB1 PODN PTPRS PXDN RAMP2 RAMP3 RASIP1 RASSF9 RBP1 RHBDF1 RHOD RHOJ ROBO4 RSPO3 S100A16 SEMA3F SERPINE1 SFRP1 SHANK3 SHC2 SHE SIX2 SMOC1 SNCG SNX7 SOX17 SOX18 SOX7 SRCIN1 TEAD2 TEAD4 TINAGL1 TNS2 VWA1 WSCD1 WTIP WWTR1 ZNF423 ZNF521

Column: CAS-116-3066-s010.xlsx-Adrenal_Gland_up-Adrenal_Gland_M_1197
Genes (26): ABCB7 ADARB1 AIFM1 CLNS1A DCAF12 DLD DNAH11 DUSP14 FH GOT2 IMMT MDH1 MPC2 MRPL16 MTFR1 NDUFAF1 NDUFC2 NDUFS1 NDUFS4 OSBP PMPCB PTCD3 SUCLA2 TAX1BP1 TFB2M UROD

Column: CAS-116-3066-s010.xlsx-Adrenal_Gland_up-Adrenal_Gland_M_1404
Genes (8): DHCR7 FADS1 FLYWCH2 IDI1 MVK PRADC1 SLC26A1 TRAK2

Column: CAS-116-3066-s010.xlsx-Adrenal_Gland_up-Adrenal_Gland_M_1405
Genes (31): ACACA ALDOB ARMCX1 AS3MT BRAT1 CDYL CHKA CYP17A1 DGAT1 DHCR24 FADS2 FOXP1 GSTA1 GSTA2 GSTA4 MCRIP2 MMAB MYBPC3 NADK NDUFB4 NKX3-2 PLEK2 RANBP10 SHISA8 SLC51A SREBF2 TESC TTC39A UBALD2 VOPP1 ZDHHC19

Column: CAS-116-3066-s010.xlsx-Adrenal_Gland_up-Adrenal_Gland_M_1692
Genes (23): ALDOB ARMCX1 BRAT1 CHKA CYP17A1 DGAT1 DHCR24 FADS2 FOXP1 GSTA4 MCRIP2 MMAB MYBPC3 NADK NDUFB4 PLEK2 SHISA8 SLC51A SREBF2 TESC TTC39A VOPP1 ZDHHC19

Column: CAS-116-3066-s010.xlsx-Adrenal_Gland_up-Adrenal_Gland_M_630
Genes (34): ACAA2 ACYP2 ALDH2 C1orf53 C9orf153 CAT CCDC116 CCZ1 COQ6 DMGDH ETFA FBP1 FITM2 HADHA HADHB HAGH HIBCH HSDL2 IDH1 LDHB LYNX1 MCCC2 MGST2 MMUT NTSR2 PHYH PRDX3 PTRHD1 RAB9A RIDA RSPH10B SDHA SUMO1 TIGD1

Column: CAS-116-3066-s010.xlsx-Adrenal_Gland_up-Adrenal_Gland_M_888
Genes (51): AAMDC ACACA ALDOB ARMCX1 AS3MT BRAT1 CDYL CHKA CYP17A1 DGAT1 DHCR24 DHCR7 ERGIC1 FADS1 FADS2 FLYWCH2 FOXO3B FOXP1 GALNT5 GFOD2 GPT GSTA1 GSTA2 GSTA4 IDI1 MCRIP2 MMAB MPIG6B MVK MYBPC3 NADK NDUFB4 NFIC NKX3-2 PLEK2 PRADC1 RANBP10 RTTN SHISA8 SLC16A9 SLC26A1 SLC35D2 SLC51A SREBF2 TESC TRAK2 TTC39A UBALD2 VOPP1 ZDHHC19 ZNF653

Column: CAS-116-3066-s010.xlsx-Adrenal_Gland_down-Adrenal_Gland_M_1015
Genes (38): ADCK2 ANO10 BMAL2 C15orf61 C8orf88 CAPN12 CNKSR3 CRYAB CTSA DYRK4 EIF4ENIF1 EPB41 EPC1 EPDR1 FOXP4 GALK1 GBP3 GIT1 GPD1L HABP4 HEBP2 HMGA1 HOXD1 IFITM10 IL12A INHBE INSYN2A ITPKA KIF13B LARP6 LGALSL MAP2K5 NUCB1 OCIAD2 RAB13 SEC61A2 SLC16A2 TEX29

Column: CAS-116-3066-s010.xlsx-Adrenal_Gland_down-Adrenal_Gland_M_103
Genes (45): ACTN1 ADAM17 ADGRE5 AFAP1 ANXA11 ANXA5 ATP2B1 BIRC3 BRD4 CCNO DGKH DYNLT5 EID3 EIF1B FHL3 FKBPL FOXA1 FSTL3 HMOX1 IFNGR2 IL32 ITGB1BP2 KEAP1 LHFPL2 MAP2K3 NCR3 NFKB2 PIK3R3 RAB33A RCAN1 RELB RWDD2A SLC39A14 SSH1 SYNGR2 SYNJ2 TEAD3 TIPE3 TNFAIP6 TP53TG5 TRIO UBE2Z VPS37C WTAP ZSWIM4

Column: CAS-116-3066-s010.xlsx-Adrenal_Gland_down-Adrenal_Gland_M_1170
Genes (35): ADGRF3 ADM2 ADTRP ALOXE3 AQP8 ARHGEF2 ATP6V0D2 BEST1 BID CROCC2 DCAKD DDIT3 DENND5A DNTTIP1 EXOSC1 GTPBP2 HERPUD1 IL1A KCP LCN2 MAST2 MICALL1 MSANTD3 RIPK2 SESN2 SIMC1 SLCO5A1 TCEA1 TDRD3 TMEM62 TSPAN1 USP31 VIPAS39 ZFAND2A ZSCAN10

Column: CAS-116-3066-s010.xlsx-Adrenal_Gland_down-Adrenal_Gland_M_1552
Genes (12): CALHM5 CCDC102B COL1A1 COL1A2 COL3A1 COL5A2 COL6A3 FN1 GLI2 GRIN2D KDELR3 PXDN

Column: CAS-116-3066-s010.xlsx-Adrenal_Gland_down-Adrenal_Gland_M_410
Genes (10): AGT DUSP23 HTRA4 PLEKHF1 S100A3 SERPINA3 SERPIND1 SOD2 TJP2 TRIM8

Column: CAS-116-3066-s010.xlsx-Adrenal_Gland_down-Adrenal_Gland_M_453
Genes (13): ACTN1 AFAP1 ATP2B1 BRD4 MAP2K3 NCR3 PIK3R3 RAB33A RCAN1 SSH1 TNFAIP6 TP53TG5 TRIO

Column: CAS-116-3066-s010.xlsx-Adrenal_Gland_down-Adrenal_Gland_M_694
Genes (27): ADM C11orf91 C8orf89 CHRNE CHST2 EDN1 F5 FABP5 FLNA ITGB3 KLHL10 MMP19 MYO1C NES NINL NOG PHLDA2 PLAUR PTX3 SERPINB2 SERPINE1 SPHK1 SPOCD1 SYTL3 TLE3 TUBB6 VCL

Column: CAS-116-3066-s010.xlsx-Adrenal_Gland_down-Adrenal_Gland_M_96
Genes (14): B2M BTN3A1 BTN3A2 BTN3A3 GSTO1 HLA-A HLA-B HLA-C HLA-E HLA-F IFI27 IFI6 NLRP2 PLAC8

Column: CAS-116-3066-s010.xlsx-Pancreas_up-Pancreas_M_117
Genes (120): ABCG4 ADCY2 ADCY4 ADGRF5 ADM5 ADPGK AIF1L AKTIP ALPL ANGPTL7 ARHGEF15 ART4 ATP1A2 AVPR2 BDKRB1 CABP1 CADM2 CADM3 CAPN11 CAPN2 CARMIL1 CAV1 CCN5 CD300LG CDH19 CHL1 CLDN19 CNTFR CNTN2 COL25A1 CPNE6 CRLF2 CSPG4 CSRP2 CYP27C1 CYP4X1 DLX1 DRP2 EFHD1 EMILIN3 FAM110D FBLN5 FHL1 FHL5 FMO3 FOXD3 GFRA2 GHR GPM6B GPR17 GRIA1 GRIK3 GRIN1 HES5 HEY1 HRC ID1 ID3 IGFBP6 IL18 IRX6 KANK2 KLF2 L1CAM LDB3 LGI1 LGI4 LIMS2 LMOD1 LRRN3 MMRN1 MPZ MT3 MYLK NCAM2 NEXN NHERF2 NKAIN2 NKAIN3 NTRK3 OAZ3 OCA2 OMD P2RY14 PDZRN4 PIK3R1 PIK3R3 PLK5 PLP1 PMP2 PRELP PRIMA1 RAMP3 RAPGEF3 RASGRF2 RFPL3 RGCC RGS7BP ROBO4 RUNDC3B RYR3 S100B SASH1 SHC4 SHE SHROOM4 SLCO2A1 SMIM43 SORBS1 SOX10 SOX18 SOX2 STAP1 TBX1 TENT5B TGM5 TMEM229A TMTC1 TSC22D1 VWA3A

Column: CAS-116-3066-s010.xlsx-Pancreas_up-Pancreas_M_1348
Genes (54): ADCY2 ADGRF5 ADPGK ANGPTL7 ATP1A2 AVPR2 BDKRB1 CARMIL1 CAV1 CCN5 CNTFR CSPG4 CSRP2 CYP27C1 CYP4X1 EFHD1 EMILIN3 FBLN5 FHL1 FHL5 GHR HRC IGFBP6 KANK2 LDB3 LGI1 LIMS2 LMOD1 LRRN3 MMRN1 MPZ MYLK NEXN NTRK3 OAZ3 OCA2 OMD P2RY14 PDZRN4 PIK3R1 PRELP RASGRF2 RGS7BP RUNDC3B RYR3 SASH1 SHROOM4 STAP1 TBX1 TENT5B TMEM229A TMTC1 TSC22D1 VWA3A

Column: CAS-116-3066-s010.xlsx-Pancreas_up-Pancreas_M_1391
Genes (18): BAX C1QL2 DDB2 EDA2R FDXR MDM2 PAOX PHLDA3 PLXNB2 POLH PTCHD4 RPS27L RRM2B SMIM1 TRIAP1 TYMS XPC ZMAT3

Column: CAS-116-3066-s010.xlsx-Pancreas_up-Pancreas_M_1549
Genes (12): ASH1L BPTF CREBBP DENND4C EP300 GPATCH8 KIDINS220 MYCBP2 NIPBL PSMG3 SMC3 WDFY3

Column: CAS-116-3066-s010.xlsx-Pancreas_up-Pancreas_M_163
Genes (35): AEN ANKRD40 APOBEC3H BAX BBC3 C1QL2 CDKN1A COG2 DDB2 EDA2R FAS FDXR GAREM2 GDF15 HMGB2 HSPA4L IER5 MDM2 PAOX PHLDA3 PLXNB2 POLH PTCHD4 RPS27L RRM2B SMIM1 SPATA18 TNFRSF10B TNFRSF10C TNFRSF10D TRIAP1 TYMS VWCE XPC ZMAT3

Column: CAS-116-3066-s010.xlsx-Pancreas_up-Pancreas_M_371
Genes (11): ALKBH1 BCL2L11 GET1 JAG2 LIN9 PRKAB1 RNF14 SESN1 SNX2 TDP2 TMEM242

Column: CAS-116-3066-s010.xlsx-Pancreas_up-Pancreas_M_623
Genes (73): ADCY2 ADGRF5 ADPGK AKTIP ANGPTL7 ART4 ATP1A2 AVPR2 BDKRB1 CABP1 CARMIL1 CAV1 CCN5 CLDN19 CNTFR COL25A1 CRLF2 CSPG4 CSRP2 CYP27C1 CYP4X1 DRP2 EFHD1 EMILIN3 FBLN5 FHL1 FHL5 FMO3 GHR GPM6B GPR17 GRIA1 HRC IGFBP6 IRX6 KANK2 LDB3 LGI1 LIMS2 LMOD1 LRRN3 MMRN1 MPZ MYLK NCAM2 NEXN NHERF2 NTRK3 OAZ3 OCA2 OMD P2RY14 PDZRN4 PIK3R1 PLK5 PRELP RAPGEF3 RASGRF2 RFPL3 RGS7BP RUNDC3B RYR3 SASH1 SHROOM4 SORBS1 STAP1 TBX1 TENT5B TGM5 TMEM229A TMTC1 TSC22D1 VWA3A

Column: CAS-116-3066-s010.xlsx-Pancreas_up-Pancreas_M_711
Genes (24): APOBEC3H BAX C1QL2 DDB2 EDA2R FAS FDXR GAREM2 MDM2 PAOX PHLDA3 PLXNB2 POLH PTCHD4 RPS27L RRM2B SMIM1 SPATA18 TNFRSF10C TRIAP1 TYMS VWCE XPC ZMAT3

Column: CAS-116-3066-s010.xlsx-Pancreas_down-Pancreas_M_1106; CAS-116-3066-s010.xlsx-Pancreas_down-Pancreas_M_457
Genes (47): ABTB2 ARNT2 AUTS2 BMP2 C1orf198 CBX6 CCL2 CEP295 CXCL1 CXCL3 CXCL8 DNAAF2 EEPD1 FSTL3 FUT4 GPR143 HAS2 HMCN2 HMGA1 IL11 IL4I1 IRAK2 LIF MIDEAS NFKB2 NFKBIE NRIP3 NUAK2 NUDT9 P2RY2 P2RY6 PAAF1 PIWIL4 PMEPA1 PRUNE1 RELB SAMD4B SLC19A3 SPAG1 SPTBN1 TFPI2 TICAM1 TJP2 TNFAIP2 TRAF3 WDR70 ZSWIM4

Column: CAS-116-3066-s010.xlsx-Pancreas_down-Pancreas_M_1138
Genes (92): AKIRIN2 ANKRD65 ANO4 ANXA2 ARF3 ASB8 ATAD3C ATPAF1 B4GALNT3 BLACAT1 BMAL2 C9orf43 CCDC15 CCN4 CD276 CD47 CD9 CDC42EP5 CDH3 CLEC16A CLIC6 COXFA4L3 CSF1 CTXN1 DHCR24 DRAM1 E2F3 FAM227B FN1 GALE GGA2 HK1 HSD3B7 IER5L INTS9 ITGA3 JPT1 KCNS1 KCTD17 KRT19 KRT7 LAMB3 LAMC2 LIPG LMLN LRP8 LRRC42 MSC MTMR11 MYO1E NGRN PERM1 PEX26 PKM PLEKHN1 PTGFRN RBP2 RCN1 RFX3 S100A10 S100A11 S100A16 SCNN1G SCO1 SEC14L2 SEMA6D SLC30A4-AS1 SMCO2 SRRM3 ST14 SUSD1 SYT12 TIMP1 TNFRSF6B TPBG TRAFD1 TRNP1 TSPAN15 TSPO TUBA1A TUBA1B TUSC3 TYMP UBASH3B UBE2Z UNC13D USP30 VOPP1 VWA1 WFDC2 XDH ZFX

Column: CAS-116-3066-s010.xlsx-Pancreas_down-Pancreas_M_1144
Genes (53): ARHGAP22 ARPC1B BRD3 CCNA1 CDK2AP1 CSK CTSA CYBA DTX2 EMC10 FAM110A FBXL19 FRMD5 GRB2 GSS HLA-C IL27RA ITGB5 LGMN LPCAT1 MARCKSL1 MEX3A MMP15 NECAP2 PRMT2 PRR15 PSMB8 PSME1 PTPN9 RGS19 RSPH9 S100A3 SECTM1 SEPTIN9 SH3BP1 SLC16A13 SLC37A1 SLC9A1 SMG9 SPINT2 SPTBN5 STK10 SYNE1 TAX1BP3 TMC6 TMEM132A TMEM184B TMEM54 TOMM40L TSPAN14 TTYH3 TWF2 ZFP57

Column: CAS-116-3066-s010.xlsx-Pancreas_down-Pancreas_M_1609
Genes (47): ARHGAP22 ARPC1B BRD3 CCNA1 CDK2AP1 CSK CTSA CYBA EMC10 FBXL19 FRMD5 GRB2 GSS HLA-C IL27RA ITGB5 LGMN LPCAT1 MARCKSL1 MEX3A MMP15 NECAP2 PRMT2 PRR15 PSMB8 PSME1 PTPN9 RGS19 S100A3 SECTM1 SEPTIN9 SH3BP1 SLC16A13 SLC37A1 SMG9 SPTBN5 STK10 SYNE1 TAX1BP3 TMC6 TMEM132A TMEM54 TOMM40L TSPAN14 TTYH3 TWF2 ZFP57

Column: CAS-116-3066-s010.xlsx-Thyroid_up-Thyroid_M_179
Genes (7): EDA2R MDM2 PTCHD4 RPS27L SPATA18 TNFRSF10C ZMAT3

Column: CAS-116-3066-s002.xlsx-Epithelial_Down_share_genes-Gene_symbol
Genes (571): A2ML1 AACS AAR2 ABCA12 ABCF3 ABHD17C ABI1 ABRACL ACP3 ACVR1B ADAT3 ADGRG1 ADIPOR1 AFDN AGBL3 AGTRAP AKIRIN2 ALDH18A1 ALOX15 AMACR ANKRD22 ANKRD65 ANPEP ANXA2 APAF1 ARF1 ARF3 ARHGAP22 ARHGAP23 ARHGAP32 ARHGDIA ARPC1B ARPC2 ARPC3 ASB8 ATG7 ATP2C2 ATP6AP1 ATP6V0B ATP6V0C B4GALNT3 BCAP31 BCKDK BCL10 BDKRB1 BICD2 BLOC1S4 BLVRB BMAL2 BMP2 BORCS5 BRD2 BRD3 BSN BTRC C17orf100 C19orf33 C1orf226 C1orf74 C3orf52 CARD14 CARD16 CASP1 CCDC120 CCDC125 CCDC15 CCDC88C CCDC93 CCNK CD164L2 CD9 CDA CDC42EP5 CDC50B CDCP1 CDH3 CELSR1 CELSR2 CEP295 CERS4 CFAP44 CHCHD2 CHKA CHMP2A CHMP4B CHRNB2 CHRNB4 CLDN1 CLDN4 CLEC5A CLIC6 CLK3 COASY COMMD1 COMT COX4I1 COX6B2 COXFA4L3 CRYBG2 CSK CSRNP2 CSTA CTDP1 CTSA CUEDC2 CUTA CXCL1 CXorf38 CYB561 CYB5R2 CYTH1 DCTN3 DDB2 DDR1 DDRGK1 DEDD2 DENND2C DGKA DHCR24 DHFR2 DMTF1 DNAH1 DNAH14 DNAH9 DPCD DPP9 DPYS DTX2 E2F2 E2F3 EBPL ECI1 EEFSEC EFNA1 EFNA3 EFNB1 EHF EIF4ENIF1 ELK1 ELOVL1 ELOVL6 ELP2 EMP2 ENDOG EPHA2 ERBB2 ERCC3 ERCC6 ERMP1 ESPL1 ESPN EXOC4 F11R F12 FAM162A FAM227A FBXL19 FGF11 FHDC1 FHIP1A FIS1 FUT4 FZD8 G6PD GABRE GALE GALNT14 GAR1 GAREM1 GCA GCH1 GCHFR GCNT4 GCSAM GET3 GFPT1 GIT2 GLMP GNB2 GNG4 GOLGA2 GOT2 GPATCH3 GPR143 GPR157 GRB7 GREB1 GRHL1 GSS GTF3C5 H2AJ H3-3B HDHD5 HHAT HIBCH HMG20B HMGA1 HMGCR HNRNPA0 HPSE HRNR HSD3B7 HSPB1 ID1 IFFO2 IFT80 IFT88 IGSF9 IKBKE IKZF2 IL36R IMPA1 IMPA2 INPP1 INPP4A INPP5J IQCE IRF2BP2 IRF6 IRF7 ITGA2 IVL JPT1 JUP KCNJ6 KCNK1 KCNS1 KCTD5 KDELR1 KDM5B KDM6B KIAA1671 KLC3 KLF16 KLF4 KLF5 KLK11 KREMEN1 KREMEN2 KRT19 LAMB3 LAMTOR5 LGALSL LIF LIN7C LIPG LIPM LITAF LPAR2 LPAR3 LRG1 LRP8 LRRC8A LRRC8E LSM14B LXN LYPD3 LYPLA2 MAB21L4 MACROH2A1 MAL2 MANSC1 MAPK13 MAPKAPK2 MAX MBOAT2 MBOAT7 MCCC2 MCL1 MDC1 MECR METTL22 MEX3A MICALL2 MIDEAS MIF MKRN1 MLXIPL MMP15 MMP7 MNMIP1 MNT MPLKIP MPZL3 MROH6 MRPL40 MRPS24 MTNAP1 MUC1 MUC15 MYH14 MYO18A MYO1E MYRF MZT2A MZT2B N4BP1 NAPRT NBEAL2 NCSTN NDUFB11 NDUFV3 NECAP2 NECTIN1 NECTIN2 NECTIN4 NENF NFKBIB NFRKB NHERF1 NHSL3 NINJ1 NKAIN1 NOS1AP NOSIP NR6A1 NRBP1 NSDHL NT5C2 NT5C3A NTSR1 NUAK2 NUDCD3 ORMDL2 OSBPL3 OSTF1 OTUD5 OXLD1 P2RY2 PALMD PARD6B PDCD7 PDIA5 PEDS1 PERM1 PERP PFDN1 PGAM1 PGD PHB2 PHF21B PHF8 PHGDH PHLDA2 PICK1 PIM3 PKM PKP3 PLA2G15 PLBD1 PLEKHN1 PLIN3 PLPP5 PODXL2 POF1B POLH POLR2I PPDPF PPP1R13L PPP2R2A PPP2R3C PRAG1 PRDX2 PRKRIP1 PROSER1 PROSER2 PSD4 PSMB8 PSME1 PSMG3 PTPN9 PTPRF PYM1 RAB15 RAB29 RAB3D RAB5C RAET1G RALY RAP2A RASL11B RBM47 RCOR1 RDH11 REEP6 RELB RFFL RFXANK RGS12 RIPK4 RMC1 RNASEK RNF125 RNF185 RNF214 RNF40 RNF41 RNF44 RNF5 ROBO1 RPL13 RPL18 RPL28 RPL36 RPL8 RPRD2 RPS15 RPS19 RPS2 RPS28 RTL10 S100A10 S100A11 S100A14 S100A16 SACK1G SACK1H SAMD4B SCAF4 SCAMP4 SCEL SCGN SDC1 SDR42E1 SEL1L3 SEMA3F SEMA4A SEMA4B SERINC5 SERPINB3 SERPINB5 SESN2 SFN SGF29 SH3BP1 SH3PXD2A SHKBP1 SIPA1L1 SIRT6 SKIC8 SLC16A13 SLC19A1 SLC23A1 SLC25A25 SLC26A8 SLC27A4 SLC2A1 SLC2A10 SLC31A1 SLC35A2 SLC35A4 SLC35B4 SLC35F2 SLC38A5 SLC44A3 SLC9D1 SMCO2 SMCO4 SNRPD3 SOD1 SOWAHB SOWAHC SPATA2L SPATA7 SPIN1 SPINT2 SPPL3 SPTSSB SREBF2 SRRM1 SRSF9 ST14 STOML1 STX11 STXBP2 STYK1 SUDS3 SUMF2 SUSD1 SYNGR2 TACSTD2 TALDO1 TAX1BP3 TBC1D10A TBC1D10B TBC1D14 TBC1D2 TBC1D22A TFAP2A TGIF1 THSD4 THYN1 TICAM1 TIMM17B TJP2 TLCD1 TLE4 TM7SF3 TMA7 TMEM205 TMEM223 TMEM254 TMEM258 TMEM268 TMEM40 TMEM61 TMSB10 TMSB15A TMSB4X TNK1 TNS4 TOM1 TOM1L2 TRAF2 TRAF3 TRAFD1 TRAM1L1 TRIB1 TRIM11 TRIM16 TRIM26 TRIM59 TRNP1 TSEN34 TSPAN14 TSPAN5 TSPO TUBA1C TXK TXNDC17 TXNRD2 UBALD2 UBAP2 UBE2G1 UBN2 UBOX5 UNC5B UXT VAMP8 VANGL2 VAV3 VDR VPS35L VTI1B WDR83OS WEE1 XDH XPNPEP1 ZBED4 ZBTB18 ZDHHC21 ZNF185 ZNF217 ZNF233 ZNF276 ZNF385A ZNF391 ZNF415 ZNF562 ZNF585B ZNF598 ZNF641 ZNF652 ZNF738 ZNF750 ZNF777 ZNF783 ZNF875 ZSCAN30 ZXDA ZXDB
